Paper: PMC9822106 (part 129 of 178)
Source: Rummagene, which extracts columns of genes from supplementary tables. Genes are given as human symbols even where the study used another organism, and not in the table's order.

Column: pcbi.1010761.s009.xlsx-Epi_GEMs-V5589
Genes (41): IFNG, POMC, ANXA3, ITPKB, ETV1, ZNF529, NSG1, TUBB, COL10A1, KANSL1L, GAB3, BEND7, ZNF100, HRH2, ZBTB32, CSF2, SLC43A1, CD52, RHBDD1, RECK, P2RX5, VIPR2, KLHL17, PARP16, CAMK1, FST, MROH8, CDH13, ADCK1, SAXO6, RNF122, NDST2, RRAGD, IL33R, CHRNE, ZAP70, PLAAT2, LRRC75A, TRIM46, FAM177B, ZNF566

Column: pcbi.1010761.s009.xlsx-Epi_GEMs-V5590
Genes (36): SHROOM4, ZNF589, CD72, LY86, PRSS23, SDC2, UBE2S, KPNA2, TNNC1, SCT, GPR68, ADAM28, ICA1L, TM4SF18, RFLNB, MMRN1, MINDY1, ZNF440, RND1, CRISPLD2, SLC2A3, CRIP2, MYBL2, TBKBP1, CLDN7, HBA2, GPR27, MAP4K2, LILRA6, BACH2, TM6SF1, CCL18, KLHL17, MME, AOAH, TMOD2

Column: pcbi.1010761.s009.xlsx-Epi_GEMs-V5591
Genes (40): ZNF500, ZC3H6, LRRC37A2, NFAM1, SEMA4F, FAM167B, JDP2, EMP2, CLCA2, ARHGEF9, KYNU, LCAT, PTGIR, IGFBP7, ZCCHC18, GCSAM, CDH11, PPFIBP1, MBNL3, SYTL3, AQP9, KLHL17, TMCC3, LRG1, PTGES, SERPINI1, FXYD7, EDN2, KIF5C, ZNF793, ENG, FBLN7, HERC3, PDZK1IP1, MCOLN2, CD28, TRPM2, C5orf63, CXCL10, GCNT1

Column: pcbi.1010761.s009.xlsx-Epi_GEMs-V5592
Genes (35): FUT7, IL2RA, RAMP3, HSH2D, ERMN, CLDN11, KLHL17, ATG9B, SOSTDC1, ZNF665, GABRP, ADGRL2, F8A3, VCAN, WHRN, LY96, SLC16A7, PALM, GRN, ZNF615, COL6A3, ZNF493, JAM2, ZNF429, SYNE1, FCRLA, TMPRSS11D, PREX1, NCR3, CPNE5, ZXDA, DOP1A, ANKDD1A, JAKMIP1, LRIG1

Column: pcbi.1010761.s009.xlsx-Epi_GEMs-V5593
Genes (43): RASA3, TRERF1, NBPF10, RIPOR2, RCSD1, FILIP1, MAN1A1, TCEANC, CCL3L3, CXCR2, ACE, C5orf63, ZNF564, ACSM3, GAPDH, SLC2A14, HEY1, ABCD2, ITGA9, CYSRT1, GBP3, TNS2, NAALADL1, SAMSN1, ERCC6, ZNF792, MYC, GPR27, PTCH1, CD177, INSL3, UBAP1L, SAMD9L, ELN, FRZB, PCOLCE, ZNF568, TKTL1, KLHL17, NCOR2, SGMS1, CD244, DMXL2

Column: pcbi.1010761.s009.xlsx-Epi_GEMs-V5594
Genes (41): CXCR6, YBX3, PAQR6, ADPRH, OTULINL, ATG9B, SBK1, CCL7, POU2AF1, TLR7, CENPM, GLIPR2, GOLGA8Q, PLEK, PLA2G2A, PSCA, COLEC12, INPP4B, TCF4, SLC16A4, FBN1, KLHL17, COL5A1, TMC5, SEMA6B, CA11, ACBD4, KLRF1, IL3RA, TAMALIN, CDH6, TIMP2, GPC3, FTH1, MMP1, MAL, SLX1A, MMP12, ACKR4, CA13, DAB2

Column: pcbi.1010761.s009.xlsx-Epi_GEMs-V5595
Genes (40): AGL, SGPP1, NKRF, PDGFRB, PIK3R3, HDC, S1PR3, FTH1, LRRC26, GJB6, SORT1, CYBB, ITGB6, GSPT2, PLK1, CCR7, HOXD9, CTSB, PLEKHB1, ACP5, AOAH, ARSG, CABLES2, KRT23, PREX1, OSCAR, LCAT, SHROOM4, HLX, SNAI1, THSD1, NLRC5, SRCAP, KRT6A, GZMK, PTPRB, TMEM116, PEAR1, KLHL17, ZBTB18

Column: pcbi.1010761.s009.xlsx-Epi_GEMs-V5596
Genes (37): IRAK3, MCF2L2, TADA2B, ZNF441, RARRES2, MYL11, RASGRP3, POFUT2, SPRR2A, ACTR3B, DBF4B, CD244, TYW1B, CLCA4, LTF, ITM2A, C3, METTL8, CST6, COL15A1, CNTNAP3B, RNASE2, FES, NATD1, CES4A, HNMT, ANPEP, EPB41L3, C5AR1, TPRG1, ZNF440, KLHL17, OTUD7A, CXCL11, SIGLEC7, IL24, IL1R1

Column: pcbi.1010761.s009.xlsx-Epi_GEMs-V5597
Genes (38): FILIP1, TMEM86B, UACA, GPNMB, ITGA5, ALOX5AP, ZSWIM8, DPYD, GLUL, PRF1, ZSCAN25, KRABD2, PATL2, EMCN, EMILIN1, SELENOP, FHOD1, EEIG2, TYW1B, KLHL17, PRDM15, COL5A1, LMO2, LRRK2, CYB5R5, OLIG1, CRTAM, IGIP, ANGPT2, ADAM28, MMP7, TVP23C, UCN, FXYD6, H4C3, CLEC4E, PRKAR2B, CACNA2D3

Column: pcbi.1010761.s009.xlsx-Epi_GEMs-V5598
Genes (37): KRT6C, TNFRSF4, AGER, ZNF230, HP, CXCR3, MAP3K14, C11orf96, ZNF14, ANGPT2, MMP9, MUCL1, CD3G, CSGALNACT1, IL2, CRTAM, SERPINE1, KLHL17, PPFIBP1, PRH1, TTC16, STRADA, EPHX2, ACTA1, APOE, TNFRSF21, IL1R2, PTGDS, FCHO1, LAIR1, COL5A2, YJEFN3, ITGAM, FCER2, JAKMIP1, NEU3, ZKSCAN3

Column: pcbi.1010761.s009.xlsx-Epi_GEMs-V5599
Genes (41): TNIP3, SOAT1, ADCY4, CLIC3, MAFK, FGF4, TIMP2, ZNF420, CCL17, LMO2, CD28, FFAR2, ODAPH, MARCO, SMIM43, PABPC3, PTGS1, GDF15, IQCN, KBTBD8, ALOX5AP, SLITRK4, CIITA, GZMH, RIC8B, KCNK12, KYAT1, HSPG2, APOBEC3D, PECAM1, LFNG, CYYR1, APOBR, SERPINB9, TOGARAM2, ANGPTL2, NLRC3, KLHL17, CD7, MSMB, LTA4H

Column: pcbi.1010761.s009.xlsx-Epi_GEMs-V5600
Genes (39): ZNF816, RBP5, IRAK3, SLC9A8, RGS18, ATP8A1, CYTH3, ZNF831, ADAMTS2, DSTYK, TOX, AGFG2, MAPK11, HBA1, CTSS, DNAAF9, CXorf65, CD81, DRAXIN, SPTSSB, KLHL17, SELL, SOX4, ACP3, CMTM2, CACNA1A, HUS1B, LTA, IGF2, CPNE8, ZNF766, SLC40A1, PIGR, FXYD2, PLAAT2, KRT6C, MESP1, DNASE1, FAM110D

Column: pcbi.1010761.s009.xlsx-Epi_GEMs-V5601
Genes (40): C19orf38, FBXW8, PYHIN1, USP21, ESR2, HOPX, PLVAP, CSTB, NUPR1, DENND3, NLRC3, MVB12B, PLXDC2, FTL, IL6R, CAMK1, COL4A2, TNFRSF17, SYTL2, GPD1L, CDCA7, SAP25, KRT14, ZC2HC1C, FGD3, IRF5, CDC20, GZMA, TNNC1, PDE4A, AGAP4, FGFR1, TMEM143, KCNK6, COL6A1, LOXL2, ZNF432, KLHL17, P2RX5, GPBAR1

Column: pcbi.1010761.s009.xlsx-Epi_GEMs-V5602
Genes (33): NECTIN2, FDCSP, GUCY1A1, FMO4, ARMCX3, CST7, CD1A, DMKN, S100A8, CPVL, SLC1A7, CSGALNACT1, FAM174B, PGLYRP2, SNCA, SPNS2, LTB, IGLL5, AKAP12, ICOS, AURKB, ZNF502, CFP, IDO1, SPARC, FST, SRPX, MT1E, KLHL17, SIRPA, CXCR5, KRT81, PTGS1

Column: pcbi.1010761.s009.xlsx-Epi_GEMs-V5603
Genes (38): CARF, ZNF510, THBS2, FADS3, ZNF100, KIR3DL2, C5AR2, KLHL17, ZAP70, MILR1, SEZ6, AP3M2, ADCK1, GIMAP7, SPATA6, INPP4B, JAK2, FAM117A, FXYD6, CPM, CX3CR1, HMG20A, ARHGAP26, BMF, DHFR2, BEND7, HSPA1L, EPCIP, THBS1, CXorf65, GBP1, MYOM2, MS4A2, TRIM35, PDK4, GZMB, LYL1, SLC24A4

Column: pcbi.1010761.s009.xlsx-Epi_GEMs-V5604
Genes (34): DUOX2, CD1E, SLC22A15, SOX17, TMEM144, SYP, ZEB1, ATP1A3, RNASE6, CD36, NOMO3, TUBB2B, VAV1, CAPN15, TMEM260, ZNF280C, ZC2HC1C, STAT5A, SLC2A11, JAM2, GPX2, CD2, TMEM204, IL1R2, GPR141, INHBA, MMP7, FAM24B, NLRC4, TMEM200A, KLHL17, CD5, COL8A1, SLFN11

Column: pcbi.1010761.s009.xlsx-Epi_GEMs-V5605
Genes (36): MS4A7, COL6A3, GCC1, PAX5, SAMD3, DEFB1, CALHM2, FN1, IGFLR1, SCGB3A1, BRPF3, NEK5, PDGFB, ESM1, KLHL17, SLA2, ENPEP, KLK10, TIMP2, MS4A1, MNDA, WNT2, TFF3, DEGS2, FBLN5, RHEX, ACAA2, FBLN7, POLR2J2, DPT, TREM2, ADAMTS10, CD5, VNN1, INSL3, IQCN

Column: pcbi.1010761.s009.xlsx-Epi_GEMs-V5606
Genes (39): CCNT1, CYP2R1, DIO2, DUSP4, NKD2, FXYD2, BEX5, CYP4V2, CPA3, LGALS7, KRT80, PIP, HDAC9, SLC51A, MAP2K6, SGIP1, TNNC1, PCDH1, PTGIR, CLNK, FAM169A, SLA, KLHL17, ODAPH, TMEM88, KLK11, DISC1, TSPOAP1, AGFG2, PRELP, HOXB2, TENT5C, SPRY1, MAP1A, DCN, LEF1, DPT, AMY2B, PTGER2

Column: pcbi.1010761.s009.xlsx-Epi_GEMs-V5607
Genes (34): ITPR1, KLF8, PTN, FDCSP, PRKCB, SGIP1, AZGP1, CCR6, CD226, SPRR2G, STK36, PDGFRL, FHIT, DPP4, DCN, PCOLCE2, PTGS2, XCL1, RHBDD1, ADRB2, COL18A1, FCRLA, SST, SMIM43, KLHL17, ASB7, IFI6, ADGRE1, ADGRF5, SMAD9, SLC16A10, OPRM1, FANCA, TNIP3

Column: pcbi.1010761.s009.xlsx-Epi_GEMs-V5608
Genes (40): TRABD2A, CRCT1, HIP1, SSBP2, IGSF22, PLAAT2, MS4A1, C3, ABCB10, RHEX, SLA, IL12RB2, POU2F2, PDIK1L, PRF1, NEXN, CD300C, TAMALIN, LAG3, KRT6B, ZNF256, NRP1, MAP3K3, KLHL17, COL14A1, CLEC14A, SPNS3, IL11, FCRL3, RAB33A, ALOX5AP, GASK1B, FCHSD2, TSHZ3, SLAMF1, SELENOM, ZNF25, AXL, JAG1, QPCT

Column: pcbi.1010761.s009.xlsx-Epi_GEMs-V5609
Genes (40): RIPOR2, NRL, CD68, SGSH, ABRAXAS1, TTN, ZNF441, COX7A1, CDCA7, CLEC4C, MATN3, GAB2, PCOLCE, FCER1G, PYROXD2, RGS1, KLHL17, GARIN2, LZTR1, BATF3, GZMA, PLAU, NTS, CARD11, RASA3, GNG11, FBN1, ZNF80, GPR65, KRT19, HTRA3, TAFA2, CLDN11, FBXO33, TSC22D2, ZNF707, THBS2, PLK1, C16orf54, COX4I2

Column: pcbi.1010761.s009.xlsx-Epi_GEMs-V5610
Genes (41): KLHL17, TMEM244, CENPM, CPQ, SPRR2E, VAMP1, RALGAPA2, KLF8, TMEM156, FCGR3A, MMP2, ZSCAN5A, PLEKHB1, IL24, ARHGAP25, IL2RB, CRTAM, GALNT7, IVL, CPLX1, HUS1B, SEZ6, CD5, CCN1, CD55, TTC31, NUSAP1, ZNF417, SETD6, A2M, GZMM, MAPKAPK2, PTP4A3, KIR3DL2, FBLN5, HDIP1, GGT5, SRPX, MEMO1, PIK3C3, MAP1A

Column: pcbi.1010761.s009.xlsx-Epi_GEMs-V5611
Genes (44): INTS6L, DRAXIN, COL11A1, NTS, ZSCAN16, ADGRF5, FABP3, AGO4, KLRB1, FRAT1, JAKMIP1, PMP22, FIBIN, TBX21, ARL17B, RSKR, CD200R1, USP51, FZD3, DPYSL2, CDH11, SAA1, SH2D1B, CBFA2T3, CDH6, KLHL17, ATP8B2, ZNF107, ITGA5, TMEM88, CLASP1, CLIP4, IL9R, TMOD1, IPCEF1, SECTM1, HMGB2, SSTR3, PNMA5, SMIM43, RBP7, SEC24C, CYP27A1, CD1A

Column: pcbi.1010761.s009.xlsx-Epi_GEMs-V5612
Genes (33): CCDC30, ERO1B, SPRR3, CCNB1, ZSCAN18, CTHRC1, ITGA5, SCN9A, TIMP2, TMCC3, ZNF844, CTLA4, ZNF808, MYO15B, HSPB8, ZFYVE28, LYVE1, RAI14, PRSS57, FGF7, DOCK2, SAP30, RAB29, CFH, CSGALNACT1, A2M, RLN1, LMCD1, KLHL17, TNFSF12, SUPT3H, RUNX2, CPNE2

Column: pcbi.1010761.s009.xlsx-Epi_GEMs-V5613
Genes (37): GPR160, PGBD4, ARHGEF40, CD200, CABLES2, LTA, FBLN2, ABCB1, ZNF506, TRIM23, CD55, COMP, IL1R2, HSD11B1, BANK1, SEMA6A, NLRP2, IKZF4, HOXB2, PPBP, ENC1, GDF15, DUOX2, BEND7, ANKAR, CPNE7, GAS1, MAGEH1, SLC12A6, CPVL, SERP2, KLHL17, MAP4K2, SYTL2, ULK4, TNFSF4, CD52

Column: pcbi.1010761.s009.xlsx-Epi_GEMs-V5614
Genes (39): JAM2, CST7, SLC6A14, TCAF2, LTC4S, TAGAP, MTHFR, FBXO41, C1QB, LPIN2, CXCR6, ZNF100, CES1, CHN1, PDLIM3, SERPINF1, DUSP4, GPR132, APOBEC3H, TTN, GGT5, KLHL17, DPP4, LRFN1, ADAMTS4, DRAXIN, IPCEF1, CD300A, NREP, CEACAM5, GDF10, RNF39, PPP1R16B, TMEM86B, CD8A, GPAT3, NEK5, DPYSL2, SETBP1

Column: pcbi.1010761.s009.xlsx-Epi_GEMs-V5615
Genes (40): CABP4, SYNE3, NR2F1, IL1R2, MBNL3, SCAI, KCNA3, ZNF441, KLHL17, PROSER3, POU5F2, TGM2, THSD1, ZNF253, CPA3, SLC2A14, CD2, CRACR2A, CYRIA, C1QA, KLRG1, MAL, SERPINE1, CNN3, GPC3, KYNU, ST6GAL1, SSTR3, CDC14A, FOXP3, SELL, CCL4, ZNF419, MMD, TBC1D19, COL4A1, TK1, ACTL8, NREP, LMOD3

Column: pcbi.1010761.s009.xlsx-Epi_GEMs-V5616
Genes (32): DES, LPIN2, FCRLB, THBS2, CD244, KLHL17, KLRD1, ERCC6L2, PLXND1, CDH11, SERPINE2, PSCA, TMEM168, PRR5L, CD226, CCL3L3, RGS2, ZNF813, C1QB, GBP1, ADARB1, SPMIP8, CABLES2, FTL, GPR171, RHPN1, MAN1C1, TOP2A, KRT86, ZNF320, HEG1, NID1

Column: pcbi.1010761.s009.xlsx-Epi_GEMs-V5617
Genes (32): DRAXIN, SAT1, LY96, NREP, KLHL17, NDST2, UPK1B, CPM, PCBP3, TLR6, TNNI2, CA13, CLCN5, PDE3B, MYADM, PTGS1, RAB33A, FLT4, ABRAXAS1, GNG7, S1PR5, STEAP4, SEMA3B, BFSP2, DRC2, IL2RB, PIM2, TMEM255B, TIMD4, RECK, SIRPG, SIGLEC10

Column: pcbi.1010761.s009.xlsx-Epi_GEMs-V5618
Genes (44): ZNF48, GMPR, BICRAL, SERPINA1, RALGAPB, GSDMB, CCDC184, SELL, NCOA4, IKZF2, NTRK1, CD70, GIMAP5, ADGRE1, CSF1R, SLC49A3, VCPKMT, CD52, KLHL17, ICOS, PLCL2, GPNMB, NEU3, LGR6, NCR1, ZNF345, RETN, ZNF461, FAM174B, FABP4, IL11RA, MEST, PADI4, PTMA, SNX10, PTCH1, S100A9, TNIP3, C5orf63, DYRK1B, TRAF3, LRRC32, NFE2, ENTPD1

Column: pcbi.1010761.s009.xlsx-Epi_GEMs-V5619
Genes (38): GIMAP5, S100A4, ASAH1, SLC45A3, TMPRSS2, IL2RA, FANCB, ZNF589, NOD2, ADAMTS9, ZNF597, TMEM267, ZNF793, IL21R, HDAC9, ADCY4, CPNE8, FAM3D, ARSG, RGPD5, SLC25A20, IGFBP7, ZC2HC1C, HP, SLC9A8, NTNG2, AOAH, FHL1, CCL20, STK39, LGALS2, ALOX5, HTRA1, SPATA13, GGT1, ZNF230, KLHL17, ACAA2

Column: pcbi.1010761.s009.xlsx-Epi_GEMs-V5620
Genes (43): MPP1, MMRN2, ZNF517, SSTR3, PIGB, ADAMTS9, CD83, TTC31, SESN3, TPM2, TAS2R4, PTPN22, NOXA1, KIAA0825, NCF2, ADGRF1, ZNF570, PCSK5, S100A7, SPNS3, CARNS1, TGM1, SAMD10, KLHL17, KIAA1958, ST3GAL5, CHCHD6, MROH8, TMEM106A, IVL, GZMH, KBTBD8, CENPF, TMPRSS2, TMCC3, COL1A1, PDE2A, CR1, ZNF256, FCGR3A, SLC23A2, RIC8B, ZNF419

Column: pcbi.1010761.s009.xlsx-Epi_GEMs-V5621
Genes (35): MICA, KCNA3, COL4A1, EDNRB, NHLRC4, GAB1, ZNF677, TSGA10, CD8B, IPMK, GATD3, PTPRB, ABCD1, IL11, PDE9A, ZNF429, SAA2, MT1M, PIP4P2, LRRC7, CYYR1, FGF4, CCL22, ENTPD1, CYB5R5, SCN1B, FLVCR2, DNHD1, TTC13, LMO2, MYL9, KLHL17, ELMO1, MROH8, KIR3DL2

Column: pcbi.1010761.s009.xlsx-Epi_GEMs-V5622
Genes (35): BCL2L14, KLHL17, TCAF2, ZNF879, F8A1, ZNF48, LEPR, CDCA7, PRDM15, TXK, CD300A, GNG7, SP4, RAB39B, BANK1, TDO2, NRG1, GRAMD1B, STS, SEMA3A, IL1B, TGFBRAP1, COXFA4L2, CST6, PLEKHG2, MAGEE1, GREM1, ABTB3, TPSB2, MME, CCN5, LILRA2, TMEM156, LAIR2, SLA2

Column: pcbi.1010761.s009.xlsx-Epi_GEMs-V5623
Genes (39): SUGCT, LMO2, ZNF77, TSPAN7, CD160, AKNA, CCL11, KIR3DL2, ENTPD1, GLCCI1, ZNF410, SCG5, ACACB, ZSCAN18, UTS2, RASGRP1, ZNF251, GFI1, NEIL1, ACSL6, OSBPL7, PTP4A3, SMIM43, RHEX, GPBAR1, MACIR, C1QC, NEK5, NOSTRIN, NUDT7, VWA1, KLHL17, HGF, SERPINE1, TSHZ3, FHIT, FXYD2, THBS1, GZMA

Column: pcbi.1010761.s009.xlsx-Epi_GEMs-V5624
Genes (37): ZSWIM1, NATD1, FCGR1A, GDPD5, LGALS7B, SUSD1, ITGA5, FBLN5, NKD2, ZNF493, COMP, SKIC2, CXorf65, GDPGP1, FGL2, KLHL17, VAMP1, TTN, SRGAP3, KCNE4, CYBRD1, SARDH, BCDIN3D, PDIK1L, TLR7, ZMYM3, KLK11, ITPKB, COL5A2, MSMB, ZNF527, CYSLTR1, F13A1, GCNT2, SPTSSB, PIK3C2B, ICAM1

Column: pcbi.1010761.s009.xlsx-Epi_GEMs-V5625
Genes (36): SAP25, GNG11, SLN, GRAP2, SNTB1, PADI4, PRSS27, ZNF429, SLC25A38, HLX, SCX, IL33, TMEM100, GPRASP1, FPR2, TUBA1A, ZNF566, FOXP3, ZNF563, KLHL17, ZEB1, ALDH3A1, NDST2, SULT2B1, NRP1, ATM, BNC2, GPR27, TMEM140, USP21, CD300LB, SPARCL1, GDF15, SLC45A3, FCER1G, PDE1B

Column: pcbi.1010761.s009.xlsx-Epi_GEMs-V5626
Genes (40): PRF1, PADI4, SPN, TNFSF15, MESP1, ZFYVE28, GK, KRT78, AGR3, LMO2, MRC1, FBP1, VNN1, SMARCD3, CXorf65, KIF5C, ADGRL4, KLHL17, PXDN, VIPR2, LILRA2, CD6, TMEM255B, CPA5, CSF2RB, PHKG1, GLIPR2, SFRP4, INPP5A, DIRAS3, P2RY10, PRRX1, IGFBP5, SESN3, CPEB3, ZNF2, RRAGD, CCL4, DTHD1, CENPL

Column: pcbi.1010761.s009.xlsx-Epi_GEMs-V5627
Genes (35): TBX21, P2RY14, BEX4, TNFRSF13C, PRAM1, CNNM3, NKG7, DDHD1, ACP6, SHD, PI4KA, SH2D1A, CCL2, KLHL17, SDS, COL18A1, COL5A2, PLAUR, NMUR1, BCL3, IL17RB, PRSS27, HCK, ZXDA, PLXND1, IL1A, MPP7, CARNS1, FABP5, TFR2, ZNF320, MATK, SPRR1B, CYSLTR1, KIAA1328

Column: pcbi.1010761.s009.xlsx-Epi_GEMs-V5628
Genes (36): TBC1D24, CENPM, ZMAT1, CLEC10A, KLK1, VWF, IGSF22, CD7, SPP1, CLK2, SLC18A2, TNFRSF1B, ZBED2, SPARC, USP49, SHISAL2A, BLNK, TNFSF4, CCN1, GOLGA8Q, PABIR3, ARHGAP11B, SLC25A35, CSF2RA, LRRC32, SELENOP, MSMB, TGFB3, KLHL17, DGCR6, KLRC1, TSHZ3, ADAP1, C1QC, MICA, FN1

Column: pcbi.1010761.s009.xlsx-Epi_GEMs-V5629
Genes (38): SEPSECS, MAP3K8, LILRA2, MT2A, TMTC1, DCAF15, TOGARAM2, RAB37, KCNN4, ENPP5, CD69, NAALADL1, MFAP4, ITM2A, DPT, KRT86, ZNF880, GTSF1, GNGT2, KLHL17, KRABD2, JAG2, PAGE2, GDF10, COL7A1, SLAMF7, CDH11, SEMA3A, XCL1, SAMD3, PTPRE, ADGRL2, CALHM2, C5AR1, C1QC, CAV1, GREM1, STEAP4

Column: pcbi.1010761.s009.xlsx-Epi_GEMs-V5630
Genes (40): APOD, IL33, PIK3CG, ST3GAL2, MORN3, OLFM2, OSM, KLHL17, VNN1, NUDT7, SFRP1, CD96, RGL4, H2AZ1, CD209, ITM2A, PLEKHB1, EMILIN2, PPP1R16B, C11orf96, GRN, CPNE5, ANGPT2, PPP1R3F, ZSCAN18, TMEM88, TASL, ZNF382, APBB1, C20orf204, VSIG1, VIPR1, CNN3, CIMIP2B, CCDC146, MVB12B, CHN1, KBTBD11, NRROS, TTN

Column: pcbi.1010761.s009.xlsx-Epi_GEMs-V5631
Genes (36): DRAXIN, LAIR2, PRRT2, ZNF280B, DNHD1, SAMD4B, LIF, ANPEP, TMEM176B, PHAF1, HOXD9, RAI14, BCAS1, KLHL17, MASP1, DKK1, IL2RA, BLNK, TGFB3, RBL1, FXYD2, NIBAN3, CD5, CRTAM, TNFAIP2, SNAI1, ID2, TBXAS1, CD3G, PRSS23, FAM117B, ZNF668, MMP9, CYYR1, NFATC2, PIK3AP1

Column: pcbi.1010761.s009.xlsx-Epi_GEMs-V5632
Genes (39): THBS1, OLFM2, NPRL2, DYNLT2, KRT4, EDNRB, MACIR, ABI3BP, ST3GAL6, IL2, CCL17, CD2, CLDN15, ZNF320, IFITM3, SLC16A10, CD69, EPG5, CDH23, VSIG1, TNFRSF9, GPR82, SH2D1A, LIF, PPIAL4G, PPOX, GBA2, ZNF516, MINDY1, RGS1, COL13A1, SMIM5, TSC22D1, EHF, KLHL17, BEX5, TRAT1, PIF1, RAB33A

Column: pcbi.1010761.s009.xlsx-Epi_GEMs-V5633
Genes (39): CD200, SETDB2, ZNF76, CD19, NBPF11, LCORL, ZNF708, ZBED2, SPRR1B, SYTL3, CHRNA1, SGIP1, TIE1, KLHL17, SIRPA, NMUR1, TMEM156, CXCR5, COL18A1, FZD10, CCN1, NCF1, TFEB, GRN, CCL2, PATL2, KRT6B, PDCD1, FGF4, GPR68, ZNF548, LTO1, OSM, MICA, PCOLCE2, PPOX, NOMO3, FCER1G, ZBTB18

Column: pcbi.1010761.s009.xlsx-Epi_GEMs-V5634
Genes (36): SMIM22, CXCR5, ST6GAL1, FMNL3, KLHL17, COL6A2, ZNF345, CCL13, HSPA6, SMOC2, TWIST2, ZDHHC2, SAMD3, ADGRE2, DPY19L3, HNMT, IL9R, GPHRB, LGALS7, ZNF790, GCSAM, CEP128, PDPR, GIMAP7, TBX1, COL13A1, HACD1, IGSF6, MT1F, CD300E, SORBS2, CCDC88A, DUSP4, MMP7, CFP, TRIM66

Column: pcbi.1010761.s009.xlsx-Epi_GEMs-V5635
Genes (36): TMT1A, VPS33B, KLK1, ADH7, SAMD10, CENPM, GZMM, MBNL3, BCKDHA, FPR1, ODAPH, TLR6, GLIPR2, ADGRF1, KLHL17, ISLR, KCNQ1, MAL, CRIP2, PF4, MMP13, RAB33A, ECHDC2, LMTK3, VPS9D1, HIC2, CCL4L2, NDRG2, CDC14A, ZNF776, TRIM58, CTLA4, HOXB4, HIGD1B, NCF4, LAX1

Column: pcbi.1010761.s009.xlsx-Epi_GEMs-V5636
Genes (34): MMP17, KLHL25, NR2F1, TNFSF4, PADI2, KLHL17, MASP1, PDE4D, KDM2B, ZNF726, LAMP5, TUBA1A, EMCN, KIF5C, ERMP1, MMP9, CD300C, SFT2D2, MORN3, TNFSF13B, H1-3, CCR6, RNF125, FLT4, CA11, KRT13, ALPL, DCN, HDAC9, TTC9, GLT1D1, ANKRD22, ZNF287, CCL22

Column: pcbi.1010761.s009.xlsx-Epi_GEMs-V5637
Genes (40): FIBIN, SRPX, COLEC12, RLN1, OTULINL, SLA, ZNF155, RAB31, ADGRL2, PATL2, GZMK, CTC1, SIDT2, MAGEH1, KLHL17, SIGLEC14, KLRD1, ZNF792, FZD3, STEAP4, CALHM6, KDR, SLC16A4, LRRC26, SYNM, PLEK, RNF157, GCSAM, ZNF74, ZNF597, ITGA6, PLAG1, SERPINB4, PLEKHH2, GIMAP7, PXDN, ACTN1, TMSB15B, SYTL2, UBASH3A

Column: pcbi.1010761.s009.xlsx-Epi_GEMs-V5638
Genes (40): IL10RA, CST3, PDGFRL, HMGB2, KLHL17, ZNF573, CSF2, PSCA, IL36G, ZNF180, ASNS, KDM5D, PTPRJ, ARHGEF11, EDN2, INKA2, CCL8, ALOX5AP, MYOM2, MFAP4, UBASH3A, HSPA6, LTA, ACKR3, RNF130, MYB, EPCIP, ZNF304, RSKR, PCSK5, HAL, ZNF738, CD6, MMP1, CCL20, SRGN, IFITM10, PDGFB, H2AC20, TRAF5

Column: pcbi.1010761.s009.xlsx-Epi_GEMs-V5639
Genes (37): ZG16B, ZNF419, WIPF3, CPNE7, ITGA9, LGALS3, SYNM, ZNF43, AEBP1, NAP1L2, SPI1, CIITA, CYB5D1, KLHL17, RFLNB, PGLYRP2, S100A9, IRAG1, CCDC136, ARHGAP25, MAN2B2, LZTR1, ADGRF1, IRAK3, RAB37, FAM221A, TMEM143, NLRP2, RPS3A, ARRB1, TFR2, TMCC3, RPS3, RAPGEF3, IL2RB, GTF2IRD2B, GAS7

Column: pcbi.1010761.s009.xlsx-Epi_GEMs-V5640
Genes (40): NDST2, MMP12, CLEC10A, RASGRP3, KIAA0513, ARHGAP26, KLRK1, ZSCAN26, CNTNAP3B, NPIPB5, CBL, GNLY, ACKR1, PRKCQ, NATD1, ZNF18, QPCT, KLF12, NLRC5, ADGRL2, B3GNT7, LMO2, INSL3, AGAP2, CCDC57, POLR2M, CDAN1, UBE2C, SBK1, KLHL17, ZNF829, SERPINB7, GLCCI1, FAM184A, SLC16A6, EME2, LY6D, RIPOR2, FBXO33, PLVAP

Column: pcbi.1010761.s009.xlsx-Epi_GEMs-V5641
Genes (45): KIR2DL4, PROSER3, TAFA2, FSD1, ZNF675, STK36, TNFRSF17, TOR4A, PATL2, ZNF410, PRDM8, AMT, MT1H, SH3TC1, PTGDR, HRH2, NCKAP5L, KCNMB3, CLIC5, ENG, NATD1, CD2, ACVRL1, GPR160, KRT13, ZNF417, COL11A1, EPB41L3, JAK3, PROCA1, SPNS3, CENPW, PLTP, LHFPL6, ELMO1, KLHL17, CPA3, TKTL1, GATA2, AOAH, TESPA1, FYCO1, GLIPR2, VMO1, ZBTB49

Column: pcbi.1010761.s009.xlsx-Epi_GEMs-V5642
Genes (40): SOX18, SYNM, AKR1C2, BICDL1, FCER2, ZSWIM4, LAG3, OLFM2, ZCCHC18, XCL1, KLHL15, ST8SIA1, ADGRF1, PHLPP2, OLFML3, TRAT1, KCNA3, B3GAT1, SEL1L3, PIK3CD, ARMC2, ZG16B, ZNF736, SLC36A1, AMY2B, ALOX5AP, GPC3, CGAS, PLA2G2A, MACC1, INPP4A, TNFSF8, SLN, TPSB2, TMEM200A, CARMIL2, IL12RB1, KLHL17, CR2, SLC45A3

Column: pcbi.1010761.s009.xlsx-Epi_GEMs-V5643
Genes (34): ADM5, SLC25A30, ZNF273, DENND1A, PCBP3, CDA, SLFN11, RDH5, MEOX1, VIPR1, SAMD3, TRIM35, ALPL, GARIN2, KLHL17, ZNF430, LYNX1, ICA1L, PAK1, SPRR2F, DDX51, RASGRP1, TRABD2A, ZNF134, ZBTB26, BFSP2, ADGRE1, SERPINB2, IL10, GSTM3, ATP1A3, EREG, LY6D, ALDH3B1

Column: pcbi.1010761.s009.xlsx-Epi_GEMs-V5644
Genes (41): SH2B2, ELN, UTY, EGFL6, ACKR3, PCOLCE, TWIST2, TRERF1, TNNI2, CD69, LRRC27, NAAA, KCTD21, TMC5, P2RX5, TTC9, MXRA8, NKG7, ARMC2, IGFL2, PDZK1IP1, TSPOAP1, DAB2, CABP4, S1PR5, ZBTB32, UBASH3B, TAGLN, ZNF347, CYP4F22, CCL17, SYNM, KIF13B, RALGPS2, KLHL17, CTSW, VSIG4, LRRC37A2, KRABD2, LGALS1, STAMBPL1

Column: pcbi.1010761.s009.xlsx-Epi_GEMs-V5645
Genes (35): JHY, PLD4, P2RX7, SAMSN1, SH2D3C, PDIK1L, TRAF1, KLHL17, SLC16A4, FRZB, SUGCT, SLC9B1, LAMP3, TBCD, TOX, TMPRSS2, TAF1C, FAM3D, DEGS2, TNFSF4, TXK, LDB2, HAS1, SLC16A11, VPREB3, ZNF726, CLEC4A, ZSCAN18, USF1, GPR183, CCDC141, POMC, CALHM2, CCL3, FSTL1

Column: pcbi.1010761.s009.xlsx-Epi_GEMs-V5646
Genes (35): CEACAM5, NCR3, PTPRN2, KLHL17, C1QA, NID1, GPR68, SLC16A7, NCAM1, SETDB1, PPP2R2B, CPM, MMP12, MMEL1, RAB13, TBC1D24, DIAPH2, ITK, SH2D1A, MEST, BATF, SMAD9, ZNF582, TMEM244, NEXN, FCGBP, TSPAN32, AMZ1, ZBED2, KLRG1, LPL, ZNF708, TMPRSS11D, ID2, NEFL

Column: pcbi.1010761.s009.xlsx-Epi_GEMs-V5647
Genes (38): TNFRSF13C, PTN, RIN3, VMO1, HNMT, PRR5L, MDC1, RHOBTB3, CCN2, SLC9B1, CD200R1, IL10RA, NDST2, KLHL17, GBP1, TNFSF15, GPR171, AURKB, PDLIM4, TNFSF12, LIM2, F8, RAB24, ZNF256, MAP1A, ZNF160, MPV17L, TAS2R14, LY96, BLTP3A, TYMP, MZB1, SYNE1, SYNM, ANKS1B, FGR, CARNS1, TMPRSS2

Column: pcbi.1010761.s009.xlsx-Epi_GEMs-V5648
Genes (37): PLEK, GPR162, HOXB4, PLXDC1, PTGDS, S100P, PNMA5, IRF8, DES, ZNF611, TMEM40, NOTCH1, ACOT7, ATP2A3, SELE, PDE6B, MYL11, ZNF738, SHD, IL18R1, PDE6G, DEFB4A, KLHL17, ENTPD1, PAK1, SCEL, KDM5D, CPNE2, PRR12, ASAH1, HASPIN, GBP5, TF, CCND2, LRRC2, C11orf21, BTLA

Column: pcbi.1010761.s009.xlsx-Epi_GEMs-V5649
Genes (34): PACSIN1, SSTR3, KLHL17, KLHL26, WDR7, CCL18, LIPA, KLRD1, SLC7A11, PXDN, ZNF829, STK36, FAM169A, AKAP5, FCER2, NFATC2, RGS18, AMN1, PPIAL4G, GGT1, FCRL3, GNG4, EMILIN1, LYG2, TNC, SFMBT2, XBP1, SOX18, AGAP9, MACIR, ZKSCAN2, BAMBI, PABPC3, RIN3

Column: pcbi.1010761.s009.xlsx-Epi_GEMs-V5650
Genes (35): IGFBP5, CKS2, TMEM62, PABPC1L, MTM1, RPTOR, CYRIA, SOCS7, SIRPG, KIR2DL1, ARK2C, DPF3, RFESD, ZNF256, CPA5, SERPINA1, HPGD, ALDH1A3, GPRASP1, UBE3D, COL12A1, GPX2, PLEKHB1, APBA2, KLHL17, LY96, DEFB4A, CYYR1, DHRS9, ANTXR2, C5AR1, ZNF319, NFAM1, LMTK2, MMAA

Column: pcbi.1010761.s009.xlsx-Epi_GEMs-V5651
Genes (40): ADGRG3, ZNF507, ZFAND4, ACBD4, THBS4, CYSLTR1, C5AR1, ZNF671, LOXL2, CYSRT1, JAZF1, MFAP5, TTC21B, PPP1R12B, ACTL8, ADAMTS2, SLAIN1, MMP25, RAP1GAP2, CDH13, SCIMP, KLHL17, IL18R1, KLRB1, GPR82, PLA2G7, IGFBP4, NICN1, ZNF25, NINL, PLAGL1, ZNF331, PGD, RDH13, NFKBIA, EOMES, TSPAN32, TNFRSF9, ATG9B, MMP17

Column: pcbi.1010761.s009.xlsx-Epi_GEMs-V5652
Genes (40): ZSWIM1, ENTPD1, GPR183, CDHR3, LMTK1, NPC2, TIFA, GPNMB, KLHL17, CHKB, SULF1, LTA4H, MMEL1, SCGB3A1, ZNF506, NBPF15, RGS2, LCE3D, SHROOM4, RASGRP3, HVCN1, CA9, PLAC9, IL21R, LFNG, SRGN, TMEM176A, SERPINB13, H4C16, CXCL17, CD226, PRDM8, C16orf54, CTSW, PMP22, TUBA1B, ZNF74, FAM13B, ZNF525, L3MBTL3

Column: pcbi.1010761.s009.xlsx-Epi_GEMs-V5653
Genes (36): PDPR, CSGALNACT1, PODXL, TAGAP, CADM1, IL36RN, ZNF254, CBLL1, ABI3, GALC, TNFSF15, ZMAT1, GPRIN3, RETN, RECK, ZNF507, ARMCX5, DTX3, HOXD9, PIK3C2B, ADH7, ADAMTS9, NPPC, CAPG, STARD9, NPC2, CHSY1, IRAG2, TOX2, SLC22A15, KLHL17, ZNF440, CALML3, EMILIN2, TMPRSS11B, CLDN7

Column: pcbi.1010761.s009.xlsx-Epi_GEMs-V5654
Genes (43): FBLN7, TNFSF12, GPR27, FDCSP, CSGALNACT1, KLHL17, SPIB, MGLL, OSCAR, VNN1, PI3, RAPGEF3, ST3GAL2, KCNA3, RANBP10, CCDC102B, DOCK2, FGFR1, MS4A2, SH2D3C, IGFBP2, BTBD9, BACH2, UNC13D, CPVL, MCOLN2, ADAMTS6, ADPRH, TUBB2A, TMEM156, TXK, RHOJ, NREP, FZD3, FCRL3, GABRP, TMCC3, SMIM1, UBASH3B, NOP9, ZNF2, NINL, CHRNE

Column: pcbi.1010761.s009.xlsx-Epi_GEMs-V5655
Genes (35): COLEC12, CACNB1, CMKLR1, TRABD2A, DUOXA2, ZNF440, TCF7, PPP1R16B, SMCO4, MICB, PAX5, SDR42E2, MEOX1, PRSS57, COL3A1, TTN, FBLN1, GSDMB, CD34, BCAT1, STXBP6, FAIM2, DES, NAALADL1, SIT1, SMIM22, CCDC141, NKG7, PCSK1N, CP, KLHL17, SNX9, TMC5, ADCY4, GPR132

Column: pcbi.1010761.s009.xlsx-Epi_GEMs-V5656
Genes (29): GPR183, FABP5, ZNF347, TMEM106A, GRK5, SLC16A7, SLC16A6, COLEC12, NCDN, SERPINH1, LRP2BP, IL10RA, NLRP1, RLN2, BEND7, ZNF793, RPS3A, AMIGO2, ZNF577, KLHL17, ZIK1, TIGD1, RAP1GAP2, ZNF253, APOBEC3A, ATP8A1, TECPR1, CALML5, HOXD9

Column: pcbi.1010761.s009.xlsx-Epi_GEMs-V5657
Genes (39): TLR8, SOWAHD, ICA1, SLC7A7, GPR183, GABBR1, POC1B, TAGLN, PRELP, EMB, EEF1G, ZNF678, RPL3, KLHL17, NATD1, BICC1, ZNF683, ADGRG3, CARMIL2, SMOC2, PRSS57, APLN, VPS33B, LENG8, KCNE1, MAGEE1, GPR35, ZNF429, TTC16, CASD1, TGFB3, CXCR3, COL3A1, TMEM106A, SPRR2B, SLC4A8, ZNF347, CENPF, ZNF813

Column: pcbi.1010761.s009.xlsx-Epi_GEMs-V5658
Genes (44): SLC16A4, NICN1, MEF2C, SARM1, MAP1LC3A, APCDD1, SIGLEC7, IL2RB, APBA2, NOMO3, SPRR2B, PLEKHB1, FAM184A, TK2, JAM2, IL11, ZFAND4, MKI67, FUT7, ATP8A1, MCOLN2, KLHL17, ACTA1, RETREG1, VNN1, NATD1, ZNF517, MPEG1, POLR2M, ADH7, STAG3, IL12RB1, ZNF345, ZNF441, FES, ZNF571, S100B, RAPGEF3, CTSL, INPP5A, CLEC12A, LIG4, RNASE1, GZMM

Column: pcbi.1010761.s009.xlsx-Epi_GEMs-V5659
Genes (40): CNR2, CRLF3, CA2, ANKS1B, ADAMTS9, LYNX1, NLRP2, PREX1, PCBP3, NRGN, AK5, COX4I2, ZNF780B, FBN1, SOBP, RNF125, FOXP3, FDXACB1, TMEM45A, CPA5, RASA3, ADAMTS1, SLC7A11, CXCR2, VPREB3, ITFG2, AKR1C2, RRAGD, H2BC11, LGMN, BCLAF3, S1PR2, KLHL17, SPRR3, SPEF2, IL36G, STEAP4, SYT15, CADM1, NTNG2

Column: pcbi.1010761.s009.xlsx-Epi_GEMs-V5660
Genes (39): THBS2, DIPK2B, NBPF12, LMCD1, LRP2BP, OAF, LEAP2, PDGFRB, ALOX5, FBXO31, PHACTR1, ZNF320, PAXIP1, FASLG, ALOX5AP, VIPR1, LGALS7, GJA1, TNC, GNG2, MAOB, KLHL17, RASGRP3, HASPIN, TUBA1C, CXorf65, ZNF701, APOM, HVCN1, STK36, CNTNAP3B, FAR2, STMN1, FILIP1, CD28, ZNF234, TMEM156, PIGM, PLXNC1

Column: pcbi.1010761.s009.xlsx-Epi_GEMs-V5661
Genes (41): SLC16A13, IL10, OTUD7A, ABTB3, COL9A3, PROK2, IL26, SMARCD3, ZNF275, ZKSCAN2, KLK1, CIDEB, FAM184A, TMEM158, HIC2, KLHL17, GPR171, OLFML2A, PLXDC2, CD28, SLC16A10, ITK, TIMP2, BLTP3A, SMPD3, KLRC1, PTCRA, UBAP1L, KLHL3, TMEM191C, ST6GALNAC3, DTHD1, MYL2, NFKBIA, CAMK1, SIRPA, CD22, SAMD3, CD79B, CACNA2D3, TAMALIN

Column: pcbi.1010761.s009.xlsx-Epi_GEMs-V5662
Genes (39): ZNF528, INSL3, ARHGEF6, CP, GNA15, IPCEF1, FRY, RUBCNL, FN1, SGTB, MGLL, SIDT1, SPIB, HOXD9, B3GAT2, SPTSSB, SOSTDC1, SLC22A15, LRRC7, COL10A1, RAMP2, MAST3, CCL21, NCCRP1, IFITM3, RPTOR, SERPINB7, FUT4, CCL8, ATAD2B, FCGR2A, KLHL17, CMTM2, NSG1, ALG11, ATP8B4, PARD6A, ZNF419, CCDC180

Column: pcbi.1010761.s009.xlsx-Epi_GEMs-V5663
Genes (39): PAPPA, STC1, ATP8B4, OCLN, ABTB3, SLC2A6, SERPING1, SGPP1, GATA2, MYO1F, DUSP4, PROSER3, ZGLP1, CD3G, IGFBP3, SPRR2E, KRABD2, SMPD3, SOX18, FRMD3, OPRL1, DAPK1, ACTA1, KLHL17, PTPRG, FHL1, EIF3C, SYTL2, CCDC88B, GPRIN3, P2RY14, LBH, ACOT4, TTN, CRCT1, H2AC25, FTL, PRR12, SPINK6

Column: pcbi.1010761.s009.xlsx-Epi_GEMs-V5664
Genes (40): ZNF680, MMEL1, CD300C, AKR1B10, VPS9D1, RGS4, HSH2D, COL4A1, F2R, ZNF606, C12orf42, MYL2, POU2AF1, ZNF282, UTS2, NCR3, ZNF395, SLAMF9, FAXDC2, TTLL3, FNDC1, GAB2, NNMT, PPP2R2B, PI4KA, ZNF726, ABHD15, CEACAM1, ASPM, ZNF880, FRMD4A, ZBTB26, KLHL17, TASL, FCRL1, CXCR5, RHOU, SLC25A30, SNTB1, RUBCNL

Column: pcbi.1010761.s009.xlsx-Epi_GEMs-V5665
Genes (37): SWT1, GZMH, ARHGAP26, PYHIN1, KLK1, KLHL17, KCNA3, PLCL2, IFITM10, MSMB, MFAP5, TTC9, SLC16A13, ALG11, KCNE3, HAS2, OSCAR, RSKR, OVOL1, TCIM, PTPRS, LIN7A, RCSD1, ZNF287, IL22, DOCK10, EPG5, BLNK, IDO1, ESR2, VIPR1, LGMN, HEPHL1, FBXW8, ACP3, KCNE1, TMEM106A

Column: pcbi.1010761.s009.xlsx-Epi_GEMs-V5666
Genes (39): SMIM5, APOD, RFNG, MS4A7, IL33R, FCRLB, GCNT1, TAGAP, TRIM66, TRAT1, LRRC26, PODXL, ITGAM, ITGAX, MS4A4A, FCRL1, H2BC5, CTC1, SLC35E2B, GIMAP7, HAS2, NOP9, ZFYVE28, PDGFRB, KCNE3, ADGRE2, TNFRSF10D, KRI1, KLHL17, CD248, PLCB2, CDC14A, WFDC2, ABCB10, TPSAB1, MMEL1, ZNF683, LGALS7, ANKH

Column: pcbi.1010761.s009.xlsx-Epi_GEMs-V5667
Genes (36): CXCL17, FGF4, CHKB, P2RY10, APBB1, FOXO4, PLEK, KLRG1, QPCT, KLHL17, CTSC, KRABD2, SMARCD3, CES1, ZNF683, PGAP3, RAPGEF6, MRPS24, SLC39A8, HSF4, SLFN12L, ACE, PRAM1, COL10A1, TDO2, PDCD1, JHY, ATXN7L2, ZNF736, AKAP5, ELMO2, TMOD2, ZNF430, SP4, ZNF708, MACC1

Column: pcbi.1010761.s009.xlsx-Epi_GEMs-V5668
Genes (39): IL36RN, SPIB, FSTL1, LILRB2, RPL23A, PDGFRL, ADAP1, CD247, VPREB3, BEX5, SLC16A10, SLC26A11, MME, PELI2, DNASE1L3, SBSN, BACH2, MZF1, MPP1, OSM, CD244, PRSS57, CLIC3, KAT2B, WNT2, ACTC1, IER3, GSPT2, PRAM1, CLEC16A, SELENOM, CXCL5, DTHD1, EPHA4, CYP4F22, PTCH2, YBX3, KLHL17, MPV17L

Column: pcbi.1010761.s009.xlsx-Epi_GEMs-V5669
Genes (36): IGFBP5, RCAN2, PGBD4, MAGEE1, ARHGAP29, NDST2, ZNF568, ZNF682, ZNF41, SIRPB1, STC1, SCYL3, ZNF583, KLHL17, PTPRB, LRCOL1, SH3BGRL2, PBRM1, DPP4, IL36G, ATP8A1, CALCRL, MGP, CCL4L2, ZEB1, CTSD, LRRC8C, ZNF689, TASL, CARNS1, MYBL2, PRICKLE4, KDR, ICA1L, ZNF100, KRT1

Column: pcbi.1010761.s009.xlsx-Epi_GEMs-V5670
Genes (37): CYP3A5, COL5A3, GPR160, MMP3, SLCO2B1, TSPAN7, CEP170, ADGRF1, CA9, CMKLR1, SYNGAP1, MYO5A, PTPRN2, CLDN10, ZNF595, CALML3, RUBCNL, PTPRB, ZNF551, NATD1, NTNG2, TSPAN32, SNAI2, MYL1, KIR2DL4, KRT23, TNNC2, SYNE3, STAC3, PRKCE, RHOB, SRCAP, ZZEF1, ZNF606, FRZB, KLHL17, POU2AF1

Column: pcbi.1010761.s009.xlsx-Epi_GEMs-V5671
Genes (38): RGS13, PEAR1, PRR4, NOD2, CXCR6, KLRF1, JAKMIP2, SERPINA1, KLHL17, OLIG1, RGS18, KLRD1, F2RL3, LCN2, FAM184B, H4C16, GDPGP1, FILIP1L, SLC51A, MBNL3, LAPTM4A, KLF12, TYW1B, KRT86, CFP, CCL19, KLRB1, PDE4D, NTNG2, BFSP2, ANKS1B, FBN1, SEMA3A, ZEB1, RPL7, ZNF646, LAG3, FHIT

Column: pcbi.1010761.s009.xlsx-Epi_GEMs-V5672
Genes (39): LMTK1, TIMD4, CBFA2T3, TCEAL9, PPIC, CR2, F2R, CA2, SLC16A6, PLXNC1, LRRC32, PILRA, CMTM2, SHISAL2A, AK5, SULT1B1, GARIN2, DIAPH2, SLPI, ZNF677, EOMES, UCHL1, DUOX2, FOXP3, FTH1, ITGAM, PCSK1N, PRF1, LY86, SORL1, ZNF284, ITGB6, BRCC3, SERPINH1, SOSTDC1, RLN1, SLCO2B1, HYAL2, KLHL17

Column: pcbi.1010761.s009.xlsx-Epi_GEMs-V5673
Genes (37): CXCR2, CH25H, MT1E, NKG7, FBXW8, ZNF606, TMEM204, COL4A2, ZNF568, VIM, RCAN1, CEMIP, KLHL17, FAXDC2, TYMS, CXCL9, KCNK12, PSAP, ADAP2, RPS27, ZNF829, SYT5, NKD2, OPRM1, LRRC26, SLC16A11, CPQ, CD33, CTSW, FABP4, CPNE5, SNTB1, MPP7, EOMES, ARID3A, IGFBP6, KRT1

Column: pcbi.1010761.s009.xlsx-Epi_GEMs-V5674
Genes (33): KLHL17, CDH6, GAB3, LRRC17, KCNMB3, ZNF333, CD93, CD79B, SLC30A4, GCNT2, CSF2RB, PDCD1, S100B, SLC8A1, CARD11, APOBEC3H, CCL3, PLIN2, SLAMF7, MAP2K6, SBSN, SHISA2, KIR2DL4, NCF2, CTSW, SLC16A7, CD34, ACTG2, CCR10, PTGER2, NEFL, GPR160, OLFML2B
